Paper: PMC12184169 (part 1 of 9)
Gene lists read by software from the paper's tables and supplementary files (Rummagene). Names were converted to human gene symbols, whatever the organism studied; row order is not kept.

Column: KCCY_A_2402191_SM0084.xlsx-Mutation_vcf-ANN_GENE; KCCY_A_2402191_SM0084.xlsx-Mutation_vcf-ANN_GENEID
Genes (171): ABI3, ACOT13, ADAM21, ADI1, AFF1, AHNAK2, ALDH4A1, ALG1, AMER1, ANGEL2, ANKLE1, ANO6, AP2A1, AP3B2, APOBR, ARHGAP8, ATL1, BEST1, BICRA, BRAF, BUB1B, CAMLG, CAPN15, CASP7, CATSPERE, CCDC83, CCNF, CD276, CDH6, CDX4, CENPC, CEP70, CFHR3, CIMAP1C, CLASRP, CNTNAP3, COL4A1, COL5A1, COL5A3, CR1L, CREM, CTR9, CXorf66, DAPK1, DCLK1, DENND4B, DIAPH1, DIPK1B, DMWD, DNAH11, ECPAS, EDNRB, EFR3A, EMC9, EML4, EML5, ENOPH1, EXD1, FBXL19, FCGBP, FGF8, FLT4, FMN1, FMO4, FRG2C, FZD1, GDF6, GLI2, GOLGA6L2, GOLGA6L6, GPC1, HEPHL1, HRNR, HSPA4L, HSPG2, HTR2A, HYAL1, ILF3, INSRR, IQGAP2, IRS1, KCNAB2, KCNH3, KIF25, KMT2D, KRT28, KRTAP9-1, LATS1, LOXL3, LRPPRC, LRRN3, MAGEC1, MOSPD1, MUC12, MUC19, MUC3A, MUC5AC, MYCN, MYH6, MYO15B, MYO18A, NAGPA, NAP1L1, NBPF10, NEO1, NFIC, NOTCH3, NPAS2, OGDH, OR10A2, OR4A47, OR4D1, OR52I2, OR8B2, OR8S1, PDPR, POTEJ, PPL, PRR5-ARHGAP8, PSD2, PTBP1, PTPRH, RAG2, RFPL2, RFX5, RGPD3, RYR1, SCN4A, SDK1, SELPLG, SEZ6, SFMBT1, SHC3, SKOR1, SLC23A2, SLC35E2B, SLC39A10, SLC60A1, SLCO4A1, SMOX, SPATA31F1, SSC5D, STAG2, SYNJ2, TAF7L, TBCK, TCF25, TDRD15, THOC7, TLR1, TMEM154, TMEM245, TMEM247, TMIGD3, TREML2, TRIM33, TRMT44, TTC28, TUBB8, UBL4A, UGT2B28, UNC80, USPL1, ZAN, ZBED4, ZNF468, ZNF511, ZNF546, ZNF638, ZNF678, ZNF804A

Column: KCCY_A_2402191_SM0083.xlsx-JointUpregulated-LowGene1
Genes (92): ABL1, AKAP8, AKAP8L, AKT2, ARHGDIA, ARPC1A, ATP6V0A1, BAX, BPGM, CASP9, CBFB, CCNE1, CCNH, CD81, CDC16, CDC25B, CDKN1A, CHMP1B, CHMP4A, CLU, CTSE, CUL3, CYTH2, DFFB, DUSP6, ERN2, EZH2, EZR, FYN, G6PD, GAPDHS, GOLGA2, HDAC8, HKDC1, HSPA5, IGBP1, IKBKE, IL4R, INSR, IP6K2, IRF1, ITPR2, JUN, LRP1, MAP2K7, MAPK8, MIS12, MYH10, NCOR1, NME1, NPAS2, NPM1, NUP62, PC, PCID2, PDHB, PFKFB2, PGD, PHB2, PIK3R2, PLCG1, POLR3H, PPP2R1B, PRKACB, PSMB2, PVR, PXN, RALGDS, RCC1, REV1, RHOB, RIPK2, RPA2, RPS3, RUVBL1, SEC13, SFPQ, SHH, SLC16A1, SQSTM1, SRC, SRF, STARD13, TPM4, TRIM21, TRIP13, TUBA1A, TUBG1, TUBGCP2, UBE2S, UBXN1, USP2

Column: KCCY_A_2402191_SM0083.xlsx-JointUpregulated-LowGene2
Genes (115): ABCC5, ACTG1, ACTR1A, ADCY4, ADCY5, AKAP8, AKT2, ALDH1A1, ARHGAP1, ARHGDIA, ATF4, BAD, BAX, BCR, BIN3, BPGM, CASP2, CASP4, CCNE1, CCNH, CDC14B, CDC25B, CENPF, CHMP1A, CHMP1B, CTNS, CUL1, CUL3, DDIT3, DFFB, EDN1, EGR1, EGR3, EP300, FYN, G6PD, GAPDHS, GLYCTK, GORASP1, HAX1, HDAC5, HDAC8, HKDC1, HMGA2, HSPA5, IDH3B, IDH3G, IFITM2, IGBP1, IKBKE, IL4R, INSR, IP6K2, KPNA1, LRP5, MAP2K2, MAP2K3, MAPK8, MECOM, MNAT1, MYH10, NACA, NCK2, NPM1, NUDT5, NUP62, PAK1, PDHX, PFKFB2, PGD, PHB2, PIK3R1, PIK3R2, PLRG1, POLI, POLR3C, POLR3E, PPP2CA, PPP2R1A, PPP2R5B, PRKX, PRLR, PTPN2, RAB35, RALGDS, RBBP4, RCC1, RCC2, RFC2, RPS3, RPSA, SEC13, SEH1L, SFPQ, SHH, SIRT2, SOCS3, SOS1, SQSTM1, SRC, SRF, STXBP2, TALDO1, TNFSF15, TPM1, TPM4, TRIM24, TRIM5, TUBG1, TXK, UBXN1, VHL, VPS72, ZC3H12A, ZNF207

Column: KCCY_A_2402191_SM0083.xlsx-JointUpregulated-LowGene3
Genes (135): ABL1, ACTG1, ADPGK, ADRM1, AIFM1, AK1, AKAP8L, ALDH1A1, AP1M2, APC, ARHGDIA, ARRB1, ASS1, ATF3, ATF4, ATIC, ATP6V0A1, BAD, BATF2, BCL2L1, BPGM, BSG, CARD9, CASP2, CASP9, CDC14B, CDC25B, CDKN1A, CRIPTO, CTR9, CXCR4, CYLD, CYTH2, DCTN2, DUSP4, DUSP7, EDN1, EIF4G3, EPHB3, ERN2, FER, FURIN, FUS, FUT4, FYN, G6PD, GAB2, GAPDHS, GLYCTK, GORASP1, GPD1, HDAC8, HSPA5, IDH3G, IFITM2, IFNAR2, IGBP1, IGF1R, IMPDH1, INPP5J, INSR, IRF1, ITPR2, KLF4, KPNA1, LCK, MAP2K6, MAP2K7, MAPKAPK2, MIS12, MIS18BP1, MMP14, MNAT1, MTOR, MYH10, NADK, NCOR1, NIPBL, NME4, NPAS2, NPM1, NUDC, NUDT5, OGFOD1, PCID2, PCK2, PDCD6, PDE4D, PDHA1, PDHB, PFKFB2, PHB2, PHKG2, PIBF1, PIK3R1, PIK3R2, PLCG1, PMAIP1, POGZ, POLR3C, POLR3E, PPP2R1A, PRMT1, PSMC4, PTPN6, PVR, QPRT, RAB11A, RAC2, RAN, RANBP2, RBBP4, RCC1, RELA, RFC3, RIPK2, RPS3, SEC13, SH2B1, SHC1, SHH, SIRT2, SLC25A12, SMC2, SOCS3, SORBS2, SRC, STAT5B, TALDO1, TUBG1, TUBGCP2, UBXN1, USP43, ZNF207, ZNHIT1

Column: KCCY_A_2402191_SM0083.xlsx-JointUpregulated-LowGene4
Genes (146): ABL2, ADPGK, AIFM1, AK1, ALDH1A1, ALDOC, AP4S1, ARHGDIA, ARPC1B, ARRB1, ATF3, ATIC, BCR, BPGM, CASP2, CCNA2, CCRL2, CDC25A, CDCA5, CDKN2A, CHMP1A, CHMP4A, CORO1A, CPEB4, CREBBP, CUL1, CUL3, CXCL11, CYFIP2, CYTH2, DAPK3, DHTKD1, DLG1, DUSP6, DUSP7, DYNC1H1, DYNC1LI1, EIF4G3, EXOSC4, EXT1, FER, FOS, FURIN, GALT, GAPDHS, GBP2, GLYCTK, GOLGA2, GPD1, GPX1, HJURP, HKDC1, HMGA2, HSPA5, HTRA2, IDH3B, IFITM3, IFNAR2, IGF1R, IKBKB, IKBKG, INPPL1, INSR, IRF1, IRF3, IRS2, KAT2A, KPNA1, LATS2, LCMT1, LDHB, LIG4, MAP2K2, MAP2K7, MAP3K11, MAPK1, MAPK3, MASTL, MDH2, MDK, MEST, MID1, MIS12, MMP14, MTOR, MYD88, NME6, NR4A1, NSMCE2, NUCLEOLIN, NUDC, NUDT16, NUDT5, NUP160, NUP214, PAK1, PC, PCID2, PCK2, PCNA, PDPK1, PFKFB2, PHB2, PINX1, PLK2, PMAIP1, POLR3G, PPP2R1B, PRKACB, PSME4, PSMF1, PTPN6, PYGB, RAB11A, RAC2, RALA, RAN, RANBP1, RCC2, RHOB, RIPK2, RPS3, RUVBL1, SEH1L, SGK1, SHH, SORD, SPAST, SPIRE2, SSTR5, TBK1, TES, TICAM1, TOLLIP, TOM1L2, TP53I3, TRAF4, TRAF6, TUBA1A, TUBG1, TUBGCP2, UBC, UBE2C, UBE2F, UBXN1, VPS72

Column: KCCY_A_2402191_SM0083.xlsx-JointUpregulated-LowGene5
Genes (152): ACIN1, ACP2, ACTR1A, ADCY3, AK1, ALDH1A1, ALDOC, ARRB2, BAD, BAX, BCR, BIN3, BPGM, CARD9, CCND1, CCNE1, CENPF, CENPV, CLASP1, CNP, CSNK1G2, CSNK2A2, CUL1, CUL3, CXCR4, CYLD, DCTN2, DHTKD1, DLAT, DUSP1, DYNC1H1, DYNC1LI1, EDN1, ELK1, ERBB2, EXOSC4, EXOSC5, EXT1, F2R, FBP1, FER, FPGS, FRK, FUT4, GAB2, GADD45B, GALK1, GALT, GBP2, GGA1, GLRX, GNPDA1, GORASP1, GPD1L, HIPK2, HJURP, HMGB1, IDH3B, IDH3G, IFNAR2, IKBKB, INPP5J, IP6K2, IRF2, ITGB3BP, JAK1, JUN, JUND, KAT2A, KATNB1, LIG4, LRP5, MAFF, MAN2B2, MAP2K3, MAP2K7, MAPKAPK2, MASTL, MDH2, MID1, MIS12, MIS18A, MSX2, MYD88, MYLK, NCOA6, NEK6, NIPBL, NME1, NME3, NME6, NSMCE2, NUDT5, NUDT9, NUP160, NUP214, NUP62, NUSAP1, OASL, PABPN1, PARK7, PCID2, PDHB, PDHX, PFKFB2, PFKM, PHB2, PIK3R2, PKMYT1, PMM2, POLE2, PPP2R1B, PRDX5, PRKACA, PRKACB, PSMD14, PTPN1, PTPN6, RAB1A, RAF1, RALB, RAN, RANBP2, RB1, RCC2, RIPK2, RPS27L, RPS3, RRS1, S100P, SAMHD1, SEH1L, SERPINB8, SHH, SIRT2, SMC2, SOS1, SPIRE1, SPTY2D1, SRI, STAT5B, TAX1BP1, TGFB1, TOLLIP, TOM1L2, TUBGCP2, UBA52, UBB, WNK2, XPA, XPO1, ZNF207

Column: KCCY_A_2402191_SM0083.xlsx-JointUpregulated-HighGene1
Genes (57): ACTR3, ADORA2B, ANAPC10, APP, BUB1, BUB3, CCNB1, CDC20, CDC25C, CDC42, CDK1, CENPA, CLU, CTNNB1, CTSD, CUL3, CUL7, DERL1, DHX58, DNM2, EGFR, ENO1, EPS15, EZH2, EZR, FZR1, GRB2, HAUS2, HSP90AA1, HSP90AB1, LRP1, LYN, MAD2L1, MAPK1, MAPK14, MAPK3, MAPK9, MYH9, NEK6, PER1, PTEN, RAE1, RHOA, RIGI, RPA1, SAT1, SMC4, SRC, STAT1, TAB1, TNFAIP3, TNFSF10, TPI1, UBE2B, UBE2D2, UBE2L6, VAMP2

Column: KCCY_A_2402191_SM0083.xlsx-JointUpregulated-HighGene2
Genes (83): ADORA2B, ANAPC11, APP, ARF6, AURKA, AURKB, BIRC3, BUB1, BUB1B, BUB3, CASP3, CAV1, CCNB1, CDC20, CDC6, CDH1, CDK1, CDK2, CDKN1B, CENPA, CENPH, CENPM, CENPN, CHMP4B, CTNNB1, CUL3, CUL7, DNM2, EGFR, EIF4A2, ENO1, EZR, FBXO5, GRB2, HAUS2, HDAC5, HSP90AB1, IFIH1, IFNAR2, IRF9, JAK2, JAK3, KPNA5, LDHA, LYN, MAD2L1, MAPK1, MAPK11, MAPK14, MAPK3, MOV10, MYH9, NCAPD2, PGK1, PHIP, PIK3R1, PLAUR, POLH, PPT1, PSAP, PTK2B, RACGAP1, RAE1, RFC2, RHOA, RIGI, RXRA, SCARB1, SHMT2, SLC6A8, SMAD3, STAT1, TBL1XR1, TNFSF10, TPI1, TUBGCP3, TYK2, UBE2B, UBE2L6, VAMP2, VCP, WEE1, XPO1

Column: KCCY_A_2402191_SM0083.xlsx-JointUpregulated-HighGene3
Genes (90): ANAPC11, APC, APLP1, APP, ARF6, ARPC1A, AURKA, AURKB, BRCA1, BUB1, BUB1B, BUB3, CASP3, CASP7, CCNB1, CDC20, CDC25C, CDC27, CDK1, CDK2, CDKN1B, CENPH, CENPM, CENPN, CHEK2, CIT, CTNNB1, CUL3, DHX58, DLGAP5, ECT2, EGFR, EIF2AK2, ENO1, EPB41L5, EZR, FADD, FYN, FZR1, GGA2, GRB2, HSP90AB1, IRF5, IRF9, ISG15, ITSN1, JAK2, JAK3, KPNA5, KPNB1, LDHA, LYN, MAD2L1, MAP2K1, MAPK1, MAPK11, MAPK12, MAPK14, MAPK3, MMP14, MYH9, NBN, NCAPD3, NCAPG, NEK2, NEK6, NUP93, PGK1, PIK3R1, PRKDC, PSAP, PTEN, PTK2, RHOB, RPA3, SMAD3, SMC4, SREBF1, STARD13, STAT3, TAB1, TGFBR2, TNFSF10, TPI1, TPX2, TRAF2, TYK2, UBE2L6, VAMP2, VCP

Column: KCCY_A_2402191_SM0083.xlsx-JointUpregulated-HighGene4
Genes (94): ANAPC10, AP3M2, APC, APP, ARF6, ATF2, AURKA, BUB1, BUB1B, BUB3, CAPZA2, CCNA2, CCNB1, CCNB2, CDC27, CDK1, CDK4, CDKN1B, CENPA, CENPH, CENPI, CENPN, CHEK1, CHEK2, COL7A1, CRY1, CUL7, DERL1, DHX58, DNM2, ENO1, FADD, FAS, FBXO5, FBXO8, GAPDH, GM2A, GPC1, HAUS2, HSP90AA1, HSP90AB1, IFIH1, IFIT5, IFNAR2, IKBKG, IMPDH2, ISG15, JAK2, JAK3, KPNA5, LDHA, LYN, MAD2L1, MAP2K1, MAPK1, MAPK12, MAPK14, MAPK3, MAPK9, MEF2A, MYBL2, MYH9, NCAPD2, NCAPD3, NCAPG2, NDC80, NEK2, NEK6, PGK1, PKN2, PLK1, PPM1B, PSMA2, PTEN, PTK2, PTK2B, RACGAP1, RHOA, RPA1, RPA3, RPS6KA5, SHMT2, SMAD1, SPRY2, SRC, STAT1, STAT2, TNFAIP3, TRAF2, UBE2L6, USP18, VAMP3, VAPA, WNT4

Column: KCCY_A_2402191_SM0083.xlsx-JointUpregulated-HighGene5
Genes (101): ANAPC10, ANAPC4, AP1B1, APC, ARF6, ARPC2, ATG5, AURKA, AURKB, BIRC3, BUB1, BUB1B, BUB3, CAPZA2, CASP3, CASP7, CASP8, CCNB1, CDC20, CDC23, CDC27, CDC42, CDK1, CENPH, CENPI, CENPM, CENPO, CENPP, CHEK2, CIT, CRY2, CTNNB1, ECT2, EGFR, EIF2AK2, ENO1, ENO2, FADD, FAS, FBXO5, FBXO8, FZR1, GAB2, GAPDH, GPI, HDAC3, HDAC6, HK2, HSPD1, IFNAR1, INSR, ISG15, ITSN1, JUN, KPNB1, LDHA, LMNB1, LYN, MAD2L1, MAP2K1, MAPK11, MAPK12, MAPK3, MAPK9, MX1, NCAPD3, NCAPG, NCAPH, NUP43, NUSAP1, PKN2, PLK1, PPT1, PTEN, PTK2, PTK2B, PTTG1, PXN, RAB1A, RABGEF1, RACGAP1, RAF1, RB1, RFC3, RHOA, RPS6KA5, SCARB1, SEH1L, SERPINE1, SMC4, SYK, TBL1XR1, TGFBR2, TGFBR3, TNFAIP3, TNK2, UBE2L6, USP18, VAPB, VEGFA, YWHAZ

Column: KCCY_A_2402191_SM0083.xlsx-JointDownregulated-LowGene1
Genes (14): DLL4, EIF3F, EIF3I, GATA2, NPM1, RPL21, RPL23A, RPL5, RPL6, RPL7, SF3A2, SLC3A2, STX1A, TP53

Column: KCCY_A_2402191_SM0083.xlsx-JointDownregulated-LowGene2
Genes (18): AKT1, CLU, DLL4, EIF3G, MCL1, NPM1, RPL15, RPL23A, RPL3, RPL5, RPL6, RPL7, RPL7A, RPS3, SHH, SLC25A22, SLC7A5, SRSF1

Column: KCCY_A_2402191_SM0083.xlsx-JointDownregulated-LowGene3
Genes (18): BAX, BCL2L1, DLL4, EIF3H, EIF3I, GATA2, ISL2, RPL17, RPL3, RPL31, RPL5, RPL6, RPLP0, RPS3, SHH, SLC38A5, SLC3A2, SRSF6

Column: KCCY_A_2402191_SM0083.xlsx-JointDownregulated-LowGene4
Genes (21): BAX, BCL2L1, CELF1, CLN3, CTNS, EIF3F, EIF3M, ISL1, ISL2, RPL12, RPL14, RPL15, RPL3, RPL5, RPL9, RPS10, RPS3, SF3A2, SHH, SRC, SRSF5

Column: KCCY_A_2402191_SM0083.xlsx-JointDownregulated-LowGene5
Genes (21): BAX, EIF3J, EIF3M, GATA2, ISL1, ISL2, PARK7, PRPF39, RPL23A, RPL24, RPL3, RPL31, RPL36, RPL5, RPL7, RPS6, SLC38A5, SLC7A2, SRSF10, SYVN1, TPT1

Column: KCCY_A_2402191_SM0083.xlsx-JointDownregulated-HighGene1
Genes (22): CLU, EIF3D, EIF4A2, EIF4H, FASTKD2, GIGYF2, GSPT1, HBS1L, IFT172, ING2, NOL3, PBX3, PMAIP1, PSIP1, RNF2, RPL21, SLC6A8, SRC, STX1A, USP39, VLDLR, WDR55

Column: KCCY_A_2402191_SM0083.xlsx-JointDownregulated-HighGene2
Genes (24): CLU, EED, EIF2S3, EIF3B, EIF3D, EIF4A2, EIF4H, GIGYF2, GLI2, IL20RA, NCK1, NOL3, NOL9, NSA2, PCBP2, PEX3, PSIP1, RNF2, RPF1, RPF2, RPS5, SLC6A8, SRPK2, UBQLN1

Column: KCCY_A_2402191_SM0083.xlsx-JointDownregulated-HighGene3
Genes (25): DENR, EED, EIF2S2, EIF3B, EIF4A2, EIF4E3, FASTKD2, GLI2, GSPT1, IFT172, ING2, KDM1A, LSM4, NCK1, PTBP2, RPF1, RPF2, RPS5, RRP7A, SIRT1, SLC7A7, SLU7, SUFU, VAMP2, VLDLR

Column: KCCY_A_2402191_SM0083.xlsx-JointDownregulated-HighGene4
Genes (24): CAV1, DENR, EIF2S2, EIF2S3, EIF4E, EIF4H, FIGNL1, GIGYF2, IL20RA, MCTS1, MNX1, MRPL20, PHGDH, RBM22, RPF1, RPF2, SART3, SETX, SLC3A1, SLC6A20, SRSF9, SUFU, VDAC2, VLDLR

Column: KCCY_A_2402191_SM0083.xlsx-JointDownregulated-HighGene5
Genes (25): CDC123, EIF2S3, EIF4E, EIF4H, ERCC2, FIS1, GDPD5, GIGYF2, HBS1L, HOXB8, MNX1, NLE1, PCBP2, PINK1, PPAN, PTCH1, PUM2, RBMXL1, RPF2, RPL22L1, SERINC3, SETX, SLC25A15, UBQLN1, VAMP2

Column: KCCY_A_2402191_SM0083.xlsx-OVCAR3-LowGene1
Genes (785): ABCA5, ABCC3, ABCC5, ABHD4, ABL1, ACADSB, ACSL5, ACSS1, ACTB, ACTG1, ACVR1B, ADAMTS13, ADRA2A, AGXT, AHCY, AKAP8L, AKR1A1, AKR1C2, AKR1C3, AKT1S1, ALAD, ALDH1A1, ALDH1L1, ALDH2, ALG13, ALG2, ALG3, AMPD2, ANAPC7, ANG, ANKRD50, ANXA13, AP2A2, AP2M1, APC2, APH1B, APOC1, APP, AQP2, AQP3, AQP5, AQP7, ARAP3, AREG, ARF1, ARFIP2, ARHGAP4, ARHGDIA, ARL4D, ARRB1, ARRB2, ASCL2, ASRGL1, ASS1, ATF3, ATF4, ATF5, ATIC, ATM, ATOH1, ATOH8, ATP6AP1, ATP6V0A1, ATP6V1B1, ATP7B, ATP8B3, ATXN2, AUP1, B3GALT6, B4GALT4, BATF2, BAX, BBS1, BBS12, BBS4, BBS9, BCL2L1, BCL3, BCL6, BCR, BDH2, BEND3, BGN, BIN3, BPGM, BRD4, BRIP1, BTD, BTG2, C1RL, CABP4, CACNA1H, CACNA2D2, CADM4, CAMK2B, CARD9, CASP2, CASP9, CBX2, CBX8, CCDC40, CCDC78, CCNB1IP1, CCND1, CCNH, CCS, CCT3, CD24, CD44, CD63, CD74, CD81, CDC34, CDC37, CDH3, CDIPT, CDK9, CDKN1A, CDKN2B, CEBPA, CERS2, CFTR, CHAC1, CHD8, CHDH, CHMP1B, CHMP2A, CKB, CLASP1, CLCF1, CLCN7, CLDN2, CLIP3, CLN3, CNGA1, CNOT2, COG2, CORO1A, CORO1B, COX11, COX4I1, CPSF1, CRIPTO, CSGALNACT1, CSPG4, CSTF2, CTNS, CTPS2, CTR9, CYLD, CYP27B1, CYP2S1, CYTH2, DAB2IP, DAPK2, DCLRE1A, DCP1B, DCTN1, DDIT3, DDX20, DDX31, DDX5, DEAF1, DERL2, DFFA, DGAT1, DHCR7, DHX38, DIS3, DIS3L2, DKC1, DKK1, DLL4, DMBT1, DMPK, DNAH5, DNAJB2, DNAJC7, DNM1, DNM1L, DNMT3A, DOLK, DPEP1, DPY30, DROSHA, DUSP1, DUSP4, DUSP5, DUSP6, E2F3, EDN1, EEF2, EFHC1, EGR1, EGR2, EGR3, EIF2AK1, EIF2B2, EIF3G, EIF3H, EIF3I, EIF3M, EIF4B, ELAC2, ELL3, ENG, ENTPD4, EP300, EPHA2, EPHB3, ERBB3, ERCC1, ERCC3, ERN2, ETS1, EVI5L, EXOSC10, EXOSC2, EXOSC3, EXOSC4, EXOSC5, EXT1, EZR, F2R, F2RL1, FAF2, FANCF, FGF9, FGFR2, FGFR3, FKBP1A, FKRP, FLRT3, FLVCR1, FMNL1, FMO5, FOLR1, FOS, FOSL1, FOXA1, FOXC1, FOXJ1, FOXO1, FOXO4, FOXP1, FRAT1, FSCN1, FTSJ3, FUS, FUT4, FXYD3, GABARAP, GABARAPL1, GADD45A, GALNS, GALNT14, GALT, GATA2, GATA3, GBA2, GDA, GDF15, GINS4, GLUL, GMPR2, GNAI1, GNAQ, GNAS, GNB5, GNPAT, GNPDA2, GNPTG, GOLGA2, GPC4, GPD1, GPRC5A, GPT2, GPX3, GRHL3, GRIN1, GRINA, GSTA4, GTF2F1, GTF2F2, GTF3C1, GUK1, HADHA, HBEGF, HDAC1, HDAC5, HDAC8, HES1, HEXIM1, HGD, HGS, HKDC1, HM13, HMGCS1, HMGCS2, HNF1A, HNF1B, HNF4A, HNMT, HNRNPF, HNRNPK, HNRNPU, HPCA, HPN, HSD11B2, HSD17B4, HSF1, HSPA4, HSPA5, HTR1D, IBA57, ID1, ID2, IDH3G, IFNAR2, IFT140, IFT172, IFT54, IGBP1, IKZF3, IL22RA1, IL27RA, IL4R, ING5, INPP5J, INPP5K, INPPL1, INSR, IQGAP2, IRF1, IRS2, IRX2, ISL1, ITGA1, ITGB4, ITPR2, IWS1, JARID2, JUN, JUNB, JUND, JUP, KANK1, KAT2A, KAT8, KCNC3, KCNE3, KCNH2, KDM6B, KIDINS220, KIF3B, KIFC3, KLC4, KLF10, KLF15, KLF2, KLF4, KLF6, KLHDC3, KLHL24, KPNA1, KRT17, LAMB1, LCMT1, LDB1, LDLRAP1, LFNG, LHPP, LIG4, LMCD1, LMO4, LPIN1, LRP1, LTBR, MAGI2, MAGOH, MAOA, MAP1LC3B, MAP2K2, MAP2K6, MAP2K7, MAP3K14, MAP3K8, MAPK8, MAVS, MCCC1, MCCC2, MCL1, MDFI, MDK, MECOM, MED24, MED26, MED9, METAP1D, MFGE8, MIDN, MKS1, MLEC, MLH3, MLKL, MMACHC, MMP14, MOB1B, MOGAT3, MORF4L2, MRAP2, MRPL3, MRRF, MSN, MSX2, MTHFD2L, MTHFR, MTOR, MUC5B, MUTYH, MYADM, MYC, MYLK, MYO7A, NAA10, NAE1, NAGK, NAPA, NCBP2, NCK2, NDUFB10, NDUFV2, NDUFV3, NEB, NEK11, NFKBIA, NFKBIB, NFYA, NIPAL1, NIPBL, NME1, NOA1, NOC2L, NOL6, NOP56, NOP58, NOSTRIN, NOX1, NPAS2, NPFFR1, NPM1, NPRL3, NPY1R, NR0B2, NR4A2, NRARP, NSMCE2, NSUN2, NUAK1, NUCLEOLIN, NUDT16, NUDT5, NXF1, OGFOD1, OGT, OLA1, ONECUT2, OPLAH, ORC4, OSR2, OTUD5, OVOL2, OXA1L, P4HB, PAK1, PARK7, PAX8, PBLD, PBX1, PCGF1, PCSK5, PDE4D, PDHB, PDK4, PEX10, PFKFB2, PGD, PHKG2, PI4K2A, PIBF1, PIGM, PIK3AP1, PIK3R2, PIM2, PINX1, PLA2G4F, PLA2G6, PLCB1, PLCB3, PLCG1, PLCL2, PLIN5, PLK2, PLRG1, PLXNB1, PMAIP1, PMM2, PNPLA6, POGZ, POLD4, POLE2, POLI, POLL, POLR1A, POLR1E, POLR2C, POLR2F, POLR3C, POLR3H, PON3, POU3F1, PPAT, PPHLN1, PPIB, PPP1R15A, PPP1R9B, PPP2CA, PPP2R1A, PPP2R5B, PRKAA1, PRKAB1, PRKACA, PRKACB, PRKCSH, PRKCZ, PRMT1, PROC, PROX1, PRPF19, PSEN2, PSMC4, PSMD3, PSMG1, PTCH1, PTK7, PTPN2, PTPN6, PVR, PXN, PYCR1, PYGB, QPRT, RAD1, RAD51D, RANBP2, RAPGEF3, RASD2, RCC2, RDH10, REV1, RGS2, RHOB, RIPK1, RIPK3, RNASEH1, RND1, RND3, RNF207, RNF220, RNF40, RNF7, RPAP2, RPL5, RPL6, RPL7, RPL7A, RPP14, RPS14, RPS15, RPS18, RPS3, RPS6, RPS7, RPS8, RRAGB, RSU1, RUVBL1, SARS2, SCAMP5, SCFD1, SCP2, SDC3, SEC13, SEC61A1, SEMA4G, SERPINA5, SESN2, SETDB1, SETMAR, SF3A2, SF3B3, SF3B4, SFPQ, SGK1, SH3D19, SHH, SIRT2, SIRT6, SKIL, SLC12A8, SLC16A1, SLC19A2, SLC25A16, SLC25A20, SLC25A29, SLC26A2, SLC27A4, SLC29A2, SLC2A6, SLC30A7, SLC35B1, SLC35C1, SLC37A3, SLC38A7, SLC3A2, SLC44A3, SLC46A1, SLC48A1, SLC5A3, SLC7A11, SLC7A2, SMAD7, SMARCA4, SMARCAD1, SMARCD2, SMOX, SMPD2, SMPDL3B, SNAI1, SNAP23, SNAPIN, SNF8, SOAT1, SOCS3, SORBS3, SOX4, SOX9, SP5, SPDEF, SPEF2, SPHK2, SPINK1, SPIRE1, SPN, SPR, SQSTM1, SRC, SRF, SRRT, SRSF1, SRSF6, SSBP3, SSTR5, ST3GAL2, ST6GALNAC1, ST6GALNAC6, STAT6, STEAP3, STIM2, STK11, STK36, STMN3, STRA6, STX16, STX18, STX4, STX5, STX7, STXBP1, STXBP4, STXBP6, SULT1A1, SUPT5H, SUPT6H, SUPT7L, SURF1, SYNCRIP, SYNE1, SYS1, SYT7, SYVN1, TAF10, TAF12, TAX1BP1, TBC1D16, TBX3, TCTN1, TDG, TEAD2, TERF2, TFAP4, TGFB1, THBS3, THEM4, THOC1, THRA, TIA1, TICAM1, TIMM10, TIMM44, TIPARP, TIPIN, TJP1, TK2, TMEM33, TNFRSF11A, TNFRSF1A, TNFSF15, TNRC6C, TOMM40, TOR1A, TOR1B, TP53, TPCN2, TPM1, TPM4, TRAF4, TRAF5, TRIB1, TRIB3, TRIM5, TRIM8, TRPV1, TSC1, TSPAN6, TUBA1A, TUBGCP2, TXNL1, UBA52, UBASH3B, UBE2D4, UBE2F, UBE2G2, UBIAD1, UCK1, UQCRQ, USF1, USP2, USP20, USP21, USP30, UST, UTRN, UXT, VHL, VIL1, VNN1, VPS28, VPS33A, VPS37B, VPS53, VTI1B, WASF1, WDR45, WDR72, WDR81, WIZ, WNK2, WWC1, WWOX, XBP1, YARS2, YBX2, YRDC, YTHDF2, YWHAB, ZC3H12A, ZDHHC1, ZDHHC17, ZFP36, ZFP36L2, ZNF207, ZNF354A, ZNF622, ZYX

Column: KCCY_A_2402191_SM0083.xlsx-OVCAR3-LowGene2
Genes (1181): AADAC, AAK1, ABCA1, ABCC5, ABCD1, ABL1, ACAD10, ACADSB, ACOT4, ACSL5, ACSM3, ACSS1, ACTB, ACTG1, ACTN1, ACTR1A, ACVR1B, ADAMTS7, ADAR, ADCY4, ADM2, ADRA2A, ADRM1, AGMAT, AGR2, AGTRAP, AGXT, AHCY, AIFM1, AK1, AKAP5, AKAP7, AKAP8, AKAP8L, AKAP9, AKR1A1, AKR1C1, AKR1C2, AKR1C3, AKT1, AKT1S1, ALAD, ALDH1A1, ALDH1L1, ALDH2, ALDH6A1, ALG13, ALG3, ALG8, ALKBH2, ALS2, AMIGO1, AMIGO3, AMN, AMPD2, ANAPC2, ANAPC7, ANG, AP2A2, AP2M1, AP4M1, APEX1, APH1B, APOC1, APOE, APP, AQP2, AQP3, AQP5, AQP7, ARAP3, ARC, AREG, ARF1, ARF3, ARFIP2, ARHGAP21, ARHGDIA, ARHGEF2, ARRB1, ARRB2, ASCL2, ASF1A, ASRGL1, ASS1, ATF3, ATF4, ATF5, ATG12, ATG2B, ATIC, ATOH1, ATOH8, ATP1A1, ATP1B3, ATP2A1, ATP2A3, ATP2B4, ATP6V0A1, ATP6V0A2, ATP6V1B1, ATP6V1G1, ATP7B, ATP8B3, ATP9A, ATRX, ATXN2, AUP1, AXIN1, AZGP1, B3GNT8, BAG1, BAK1, BATF2, BAX, BBS1, BBS12, BBS4, BCAR1, BCL10, BCL2L1, BCL2L11, BCL3, BCL6, BCR, BDH1, BDH2, BEND3, BGN, BIK, BIN1, BIN3, BLOC1S3, BMF, BMP4, BPGM, BRIP1, BRSK1, BRSK2, BSG, BTG2, BTN3A2, BTRC, BYSL, C1QBP, C1QTNF1, C1RL, CA12, CABP4, CACNA1D, CACNA1H, CACNA2D2, CADM4, CAMK1, CAMK2B, CAMKMT, CAMSAP3, CAPRIN2, CARD9, CARM1, CASP10, CASP4, CASP9, CBX2, CBX8, CCDC40, CCDC66, CCNB1IP1, CCND1, CCT2, CCT3, CCT7, CCT8, CD24, CD44, CD63, CD74, CD81, CDC16, CDC25A, CDH3, CDK5, CDK9, CDKN1A, CDKN2B, CEBPA, CENPF, CERS2, CETN2, CFTR, CHAC1, CHCHD4, CHMP1B, CHMP2A, CHMP6, CHPF, CHPT1, CHST3, CIAO1, CKAP4, CKB, CLCF1, CLCN7, CLDN1, CLIC5, CLIP3, CLN3, CLTA, CNKSR1, CNNM2, CNOT1, CNOT2, COG1, COL27A1, COMT, COPZ1, COQ3, COQ4, CORO1A, CORO1B, COX10, CPLX1, CPSF1, CPT1A, CREB3, CREB3L1, CRIPTO, CRYM, CSNK2A2, CSPG4, CST3, CSTF2, CSTF3, CTBP2, CTH, CTNS, CTPS2, CTR9, CTSA, CTSH, CTSZ, CXXC1, CYB5R1, CYLD, CYP27B1, CYP2B6, CYP39A1, DAB2IP, DBN1, DCP1B, DCTD, DCTN1, DCUN1D3, DDB1, DDIT3, DDX5, DDX51, DDX6, DEAF1, DECR1, DEDD, DERL2, DFFB, DGKZ, DHCR7, DHRS3, DHX33, DHX38, DIS3, DIXDC1, DKC1, DKK1, DLG1, DLG3, DLL4, DMBT1, DMPK, DNAAF19, DNAH5, DNAJC7, DND1, DNM1, DNMT3A, DOCK1, DOHH, DOLK, DPP4, DPY19L3, DPY30, DROSHA, DTYMK, DUSP1, DUSP2, DUSP5, DUSP6, DUSP8, DVL3, DYNC2H1, E2F5, EDEM3, EDN1, EEF2, EFHC1, EGR1, EGR2, EGR3, EHMT1, EIF2B1, EIF2B2, EIF2B5, EIF2D, EIF3G, EIF3I, ELAC2, ELL3, ELOVL6, ELP2, EME2, ENG, EP300, EPC1, EPHA2, EPHB2, EPHB3, ERAP1, ERBB2, ERBB3, ERCC1, ERCC3, ERCC6, EREG, ERN2, ETS1, ETS2, ETV4, EVL, EXD2, EXOC1, EXOSC10, EXOSC2, EXOSC3, EXOSC4, EXOSC5, EXT1, EZR, F2R, F2RL1, F3, F5, FAAH2, FANCF, FASTKD5, FBL, FBP1, FBXO32, FEN1, FFAR2, FGF19, FGF9, FGFR2, FGFR3, FGFR4, FHIP1B, FITM2, FLRT3, FLT3LG, FLVCR1, FMNL1, FOLR1, FOS, FOSB, FOSL2, FOXA1, FOXA2, FOXC1, FOXJ1, FOXN3, FOXO1, FOXO4, FOXP1, FPGT, FRAT1, FSCN1, FTO, FTSJ3, FUT4, FXN, FXYD3, FZD1, FZD2, FZD3, FZD4, G6PC3, G6PD, GAA, GAB2, GABARAP, GABARAPL1, GADD45A, GADD45B, GALE, GATA2, GATA3, GATA6, GATAD2A, GATC, GBA2, GBF1, GCH1, GCNT2, GCNT3, GGT6, GJB1, GLT8D1, GLUD1, GLUL, GMFG, GMPR2, GNAI1, GNAI2, GNAQ, GNAS, GNB5, GNG5, GNL3, GNPAT, GOLGA2, GORASP1, GPC2, GPD1, GPR37, GPT2, GPX1, GPX2, GPX3, GRB14, GRHL3, GRIN1, GSK3B, GSTA4, GSTM4, GSTO1, GTF2F1, GTF2F2, GTF3C5, HADHA, HAX1, HBEGF, HDAC1, HDAC2, HDAC5, HDAC7, HDAC8, HERPUD1, HES1, HEXIM1, HGS, HKDC1, HM13, HMGA2, HMGCS1, HMGCS2, HNF1A, HNF1B, HNF4A, HNRNPA0, HNRNPA1, HNRNPD, HNRNPK, HNRNPU, HOXB13, HOXB4, HPCA, HS3ST1, HSD11B2, HSD17B2, HSD17B4, HSF1, HSPA4, HSPA5, HSPB1, HTRA2, HYAL2, IBA57, ICAM1, ID1, ID2, IDH3B, IDH3G, IFT140, IFT172, IFT20, IFT54, IFT74, IGBP1, IGF1R, IHH, IKBKE, IKZF3, IL11RA, IL22RA1, IL27RA, IL36R, IL4R, INPP1, INPP5J, INPP5K, INPPL1, INSR, IRF1, IRF7, IRS1, IRS2, IRX2, IRX5, ISL1, ISL2, IST1, ISYNA1, ITGA1, ITGB4, ITPA, ITPR2, IWS1, JAGN1, JARID2, JMY, JUN, JUNB, JUND, JUP, KANK1, KAT2A, KAT8, KCNE3, KCNH2, KDM5C, KDM6B, KIF13A, KIF3B, KIF9, KIFC3, KLC2, KLF10, KLF11, KLF15, KLF2, KLF4, KLHDC3, KMT2D, KPNA1, KRT17, KRT18, KRT8, LAMB1, LAMTOR1, LCMT1, LDB1, LDLRAP1, LFNG, LGMN, LGR4, LIG1, LIG4, LMCD1, LMO4, LPCAT1, LRP1, LRP5, LRPAP1, LRSAM1, LSM10, LTBR, MAF1, MAFB, MAFF, MAGI2, MAGOH, MAOA, MAP1LC3A, MAP1LC3B, MAP1S, MAP2K2, MAP2K3, MAP2K6, MAP2K7, MAP3K14, MAP3K8, MAPDA, MAPK8, MAPK8IP3, MAPKAPK2, MAT2A, MATN2, MAU2, MAVS, MBD3, MCCC1, MCL1, MCM5, MCOLN1, MCRS1, MDFI, MDM2, MEAF6, MECOM, MED12, MED19, MED24, MEN1, METAP1D, MFF, MFGE8, MGAT5, MGLL, MIDN, MIS12, MLH3, MLYCD, MMP14, MMP15, MNAT1, MOB1B, MORF4L2, MPZL1, MRAP2, MREG, MRPL38, MRPS26, MSN, MSX2, MTA2, MTHFD2L, MTHFR, MTHFS, MTOR, MUC2, MUC3A, MUC5AC, MUTYH, MVP, MYADM, MYB, MYC, MYD88, MYH10, MYLK, MYO7A, N4BP2L2, NAA60, NAB2, NACA, NAGK, NAGPA, NAPA, NCBP2, NCDN, NCK2, NCKAP5L, NCOA6, NCOR1, NDRG2, NDST1, NDUFA2, NDUFAF3, NDUFB10, NDUFB11, NDUFV2, NDUFV3, NEK11, NET1, NFATC3, NFKBIA, NFKBIB, NFYA, NHEJ1, NINJ2, NIPAL1, NIPSNAP1, NME1, NME6, NOB1, NOC2L, NOP10, NOP2, NOP58, NOSIP, NOSTRIN, NOTCH1, NOX1, NPAS2, NPM1, NPR2, NPRL2, NPY1R, NQO1, NR0B2, NR4A1, NR4A2, NR5A2, NRARP, NSMCE2, NSUN2, NTHL1, NUDT3, NUDT9, NUMA1, NUP35, NUTF2, OBSCN, OGT, ONECUT2, OPLAH, ORC2, ORC4, OSBPL5, OSBPL7, OTUB1, OTUD5, OVGP1, OVOL2, OXA1L, P4HB, PA2G4, PABPC1, PABPC1L, PABPN1, PACS1, PAK1, PAK1IP1, PALM, PAPSS2, PARK7, PARP3, PARVA, PAX8, PBLD, PBX1, PBX2, PCK2, PCSK5, PCYT2, PDE4D, PDE7A, PDHB, PDK4, PDZD7, PECAM1, PEMT, PEX14, PEX16, PFKFB2, PGD, PGM3, PHB2, PHF14, PHF23, PHGDH, PHKG2, PIBF1, PICALM, PICK1, PIGG, PIGM, PIGQ, PIGZ, PIK3C2A, PIK3R1, PIK3R2, PIKFYVE, PIM2, PINK1, PINX1, PIP4K2A, PIP5K1C, PKDCC, PKIB, PLA2G12A, PLA2G4F, PLA2G6, PLA2R1, PLCB1, PLCB3, PLCG1, PLCL2, PLD6, PLEC, PLIN5, PLK2, PLK3, PLRG1, PLXNA3, PLXNB1, PLXNB3, PMAIP1, PMM2, PNPLA2, PNPO, POLD2, POLE, POLI, POLR1A, POLR1C, POLR2C, POLR2E, POLR2J, POLR3E, POLR3H, POMT1, PON3, PPIA, PPIB, PPIL4, PPM1G, PPP1CA, PPP1R15A, PPP1R9B, PPP2CA, PPP2R1A, PPP2R5B, PPP4C, PRDM2, PRKAA1, PRKACA, PRKACB, PRKAR1A, PRKAR1B, PRKCSH, PRKCZ, PRMT1, PRMT7, PROC, PROCR, PROX1, PRPF19, PSEN2, PSMC4, PSMC5, PSMD3, PTCH1, PTGS2, PTK7, PTPN2, PTPN6, PTS, PTTG1IP, PURA, PUS1, PYCARD, PYCR1, PYGB, PYGO2, RAB11A, RAB11B, RAB35, RAD51C, RALGDS, RAMP1, RANBP2, RAP1GAP, RAPGEF1, RAPGEF3, RARA, RASD1, RASD2, RBBP4, RBCK1, RBM8A, RBMX, RCC2, RCHY1, RDH10, RDX, RELA, RFC4, RGS14, RGS2, RHOB, RIPK2, RIPK3, RNASEH1, RND1, RNF115, RNF126, RNF207, RNF40, RPGRIP1L, RPL15, RPL3, RPL5, RPL6, RPL7A, RPL7L1, RPS11, RPS15, RPS19, RPS24, RPS28, RPS3, RPS3A, RPS4X, RPS6, RPS6KB1, RPS7, RPTOR, RRAGB, RSU1, RTN4, RTN4RL2, RUVBL1, S100A10, SARDH, SAV1, SCFD1, SCP2, SDC3, SDR16C5, SEC13, SEC22B, SEC31A, SEMA4A, SEMA4G, SENP6, SESN2, SETDB1, SETDB2, SETMAR, SF3A2, SF3B4, SFPQ, SGK1, SGTA, SH2B1, SH3PXD2A, SHC1, SHH, SHQ1, SIRT2, SIRT6, SKAP1, SKI, SKIL, SLC12A6, SLC16A1, SLC1A1, SLC20A1, SLC25A20, SLC25A29, SLC25A33, SLC25A42, SLC26A2, SLC27A4, SLC29A2, SLC30A7, SLC35A1, SLC35B1, SLC37A1, SLC37A4, SLC38A5, SLC38A7, SLC39A4, SLC3A2, SLC44A3, SLC46A1, SLC5A6, SLC75A1, SLC7A11, SLC7A2, SLC7A5, SLC7A7, SLITRK6, SMAD3, SMAD6, SMAD7, SMARCA4, SMARCAD1, SMARCD2, SMARCE1, SMOX, SMPD2, SMPDL3B, SNAI1, SNAP23, SNAPIN, SNF8, SNX9, SOAT1, SOCS3, SORBS3, SOS1, SOX4, SOX9, SPDEF, SPEF2, SPHK2, SPINK1, SPIRE2, SPN, SPPL2B, SPTBN5, SQSTM1, SRC, SRD5A1, SRF, SRM, SRRT, SRSF1, SRSF6, SS18L1, SSBP3, ST3GAL1, ST3GAL2, ST6GALNAC1, ST6GALNAC6, STAT6, STK36, STMN3, STRA6, STT3A, STX3, STX4, STX5, STX7, STXBP1, STXBP2, STXBP4, STXBP6, SULT1A1, SULT2B1, SUMO1, SUOX, SUPT3H, SUPT5H, SUPT6H, SUPT7L, SURF1, SYNE1, SYT7, SYVN1, TAF10, TAF12, TAF7, TAX1BP1, TBC1D30, TBCE, TCF12, TCF3, TCTN1, TDG, TEP1, TERF2, TFAP4, TFDP2, TFF1, TGFB1, TGIF2, THEM4, THOC1, TICAM1, TIMM44, TIMM9, TIPARP, TIPIN, TJP1, TKT, TLR4, TM7SF2, TMED9, TMEM201, TMEM39A, TNFRSF10B, TNFRSF11A, TNFRSF12A, TNFRSF1A, TNFSF15, TNNI1, TNRC6C, TOM1L1, TOM1L2, TOMM40, TOP3A, TOR1A, TOR1B, TP53, TP53I3, TP53RK, TPCN2, TPM1, TPM4, TPT1, TRAF4, TRAF5, TRAF6, TRIB3, TRIM21, TRIM5, TRIM8, TRIOBP, TRMT5, TRMT6, TRPV1, TSC1, TSC2, TSPAN6, TTR, TUBA1A, TUBB3, TUBGCP2, TXN, TYMP, TYMS, U2AF2, UBA52, UBASH3B, UBB, UBC, UBE2D4, UBE2E1, UBE2G2, UBE2J1, UBE2N, UBE2Q1, UBR2, UBTF, UCK1, UCK2, ULBP1, UMPS, UQCR11, UROS, USF1, USH1C, USP2, USP20, USP43, USP7, UTRN, UVRAG, VIL1, VPS16, VPS28, VPS33A, VPS72, VTI1B, WASF1, WASL, WDR43, WDR45, WDR77, WDR81, WIPF2, WNK1, WNK2, WNK4, WNT11, WNT2B, WRNIP1, WWOX, XBP1, XKR8, XPA, XYLB, YARS2, YPEL3, YWHAB, ZC3H12A, ZC3H8, ZDHHC1, ZDHHC21, ZDHHC8, ZFHX3, ZFP36, ZFP36L2, ZFPM1, ZGPAT, ZNF189, ZNF207, ZNF385A, ZNF830, ZSWIM6, ZYX
